Paper: PMC12173750
Source: Rummagene, which extracts columns of genes from supplementary tables. Genes are given as human symbols even where the study used another organism, and not in the table's order.

Column: mmc3.docx-0-Gene
Genes (7): HK2, SLC2A1, PKM, PFKL, KAT5, LDHA, GAPDH
